Paper: PMC10026720
Gene lists read by software from the paper's tables and supplementary files (Rummagene). Names were converted to human gene symbols, whatever the organism studied; row order is not kept.

Column: peerj-11-15099-s002.docx-0-Approved_symbol
Caption: HUGO Gene Nomenclature Committee (HGNC) database (https://www.genenames.org/; (Tweedie et al., 2021)) (Tables S1 and **S2**)  HGNC IDs, approved symbols, names, and synonyms for Type II KRT genes  Click here for additional data file
Genes (28): KRT10, KRT12, KRT13, KRT14, KRT15, KRT16, KRT17, KRT18, KRT19, KRT20, KRT23, KRT24, KRT25, KRT26, KRT27, KRT28, KRT31, KRT32, KRT33A, KRT33B, KRT34, KRT35, KRT36, KRT37, KRT38, KRT39, KRT40, KRT9

Column: peerj-11-15099-s002.docx-0-Previous_symbols
Genes (14): KRT10, KRT17, KRT25, KRT26, KRT27, KRT28, KRT31, KRT32, KRT33B, KRT34, KRT35, KRT36, KRT37, KRT38

Column: peerj-11-15099-s001.docx-0-Approved_symbol
Caption: collected from the HUGO Gene Nomenclature Committee (HGNC) database (https://www.genenames.org/; (Tweedie et al., 2021)) (**Tables S1**)  HGNC IDs, approved symbols, names, and synonyms for Type I KRT genes  Click here for additional data file
Genes (27): KRT1, KRT2, KRT222, KRT3, KRT4, KRT5, KRT6A, KRT6B, KRT6C, KRT7, KRT71, KRT72, KRT73, KRT74, KRT75, KRT76, KRT77, KRT78, KRT79, KRT8, KRT80, KRT81, KRT82, KRT83, KRT84, KRT85, KRT86

Column: peerj-11-15099-s001.docx-0-Previous_symbols
Genes (11): KRT2, KRT222, KRT5, KRT6B, KRT6C, KRT77, KRT82, KRT83, KRT84, KRT85, KRT86
